Gene lists read by software from the paper's tables and supplementary files (Rummagene). Names were converted to human gene symbols, whatever the organism studied; row order is not kept.

Genes (20): SSBP1, CTPS1, GMPS, NDUFS8, CMPK1, GART, DHFR, CYC1, RRS1, SDHA, PWP1, POLR1C, DDX56, GRWD1, MRTO4, CYCS, NOP2, BRIX1, UMPS, CAD
Column: 40170_2021_Article_250.nxml--Protein
Caption: mainly display the top 20 relative proteins with DHODH, as is depicted in Table **1**  Co-expressed proteins with DHODHUMPSCADDHFRGMPSMRTO4CYC1GARTGRWD1PWP1NDUFS8SSBP1BRIX1CTPS1POLR1CRRS1CYCSNOP2CMPK1SDHADDX56

Paper: PMC8107416
